Paper: PMC8567658
Source: Rummagene, which extracts columns of genes from supplementary tables. Genes are given as human symbols even where the study used another organism, and not in the table's order.

Column: 13148_2021_1188_MOESM5_ESM.xlsx-Sheet1-Ensembl_gene_ID; 13148_2021_1188_MOESM5_ESM.xlsx-Sheet1-Gene_name
Caption: Additional file 5. Overlapping genes. Genes which displayed sex-biased gene expression in GTEx and FUSION as well as sex-biased DNA methylation (according to DMRs) in the meta-analysis. Corresponding chromosome, ensemble gene ID, gene name, GTEx mash posterior effect size, GTEx local false sign rate threshold, FUSION mRNA fold change, FUSION mRNA FDR, and number of DMPs per gene. Positive effect sizes indicate higher DNA methylation or expression in males compared to females
Genes (316): ABCB8, ABCC1, ABR, ABTB3, ACCS, ADAM19, ADAMTS13, ADD2, AIMP2, ALDH1A1, ALDH2, ALPK2, ALX4, AMER2, AMN1, ANK2, ANKRD33B, APCDD1L, APH1A, ARHGAP26, ARHGEF10L, ARMC8, ARNT2, ART1, ART5, ASPNAT, ASS1, ATP11A, ATP2A1, ATP6V1B1, B3GALT4, BARD1, BBS10, BIN1, BRD9, BTBD6, BTD, C12orf75, C19orf38, C2CD2, CA14, CA2, CACFD1, CAMK1D, CASKIN1, CBL, CCT4, CD38, CD72, CDCA7L, CDH20, CDKN1C, CERS6, CGRRF1, CHD6, CHST15, CIDEC, CLDN11, CLN8, CLUH, COL16A1, COQ10A, CPXM1, CREB5, CTNNBIP1, CTPS1, CTTN, CTXN3, CYB5R5, CYFIP2, CYSTM1, DAAM2, DAGLA, DCAF15, DDAH2, DDX43, DENND2A, DEPTOR, DGKH, DNAJC7, DOCK3, DOCK5, DOK4, DUSP10, EDN3, EIF2D, EMID1, ENPP2, ERICH1, ETV1, EYA1, EYA2, EZR, FADS2, FAM135A, FAM78B, FANCC, FCGR2B, FGF1, FGF2, FGGY, FHDC1, FOXN3, FOXO3, FOXP1, FRMD6, FRZB, FXYD1, FXYD7, GCNT2, GGT7, GNL1, GPA33, GPBAR1, GPD1, GPER1, GPR162, GPR68, GRB10, GSAP, GSDMB, GTF2IRD1, HDAC4, HDDC2, HEMK1, HK1, HOXB4, HOXB6, HPSE, HS3ST2, HSD17B8, HSPB8, HYAL1, IGFBP3, IGSF10, IL22RA1, INHBB, INO80C, INPP1, IRX3, ITGBL1, KANK2, KANSL3, KAT8, KBTBD11, KCNB1, KCNH2, KCNN2, KCNT1, KIAA0513, KIAA1549, KIF1C, LAMB1, LEFTY2, LMBR1, LRP4, LTK, MAFA, MAML3, MAN2A2, MANBA, MAP3K5, MCOLN3, MCRS1, MGST1, MICAL3, MOB3C, MPST, MTHFSD, MYO7A, MYOZ3, MYRIP, NANOS1, NAP1L1, NCALD, NCAM1, NCK2, NCOA3, NDRG4, NEDD1, NFIB, NINJ2, NME9, NMT1, NPHP4, NPTXR, NR2F6, NRIP1, NUCB2, NXPE3, OLIG1, P4HA2, PALLD, PAPLN, PAQR3, PARP3, PCDHGA12, PCDHGA3, PEAK1, PEX10, PFKM, PFKP, PGBD5, PITX1, PLAGL1, PLEKHO1, PLIN2, PMEPA1, POU2AF3, PPFIA1, PPM1M, PPP1R1B, PRDX6, PRKAG1, PRX, PTGES2, PTPRU, PXDC1, PXDNL, PYGL, QTMAN, RAN, RASA3, RBM43, RCAN2, RGS12, RND3, RWDD2B, RWDD3, RYR1, RYR3, SAA1, SAMD11, SC5D, SCHIP1, SCT, SDCBP, SDSL, SEMA4F, SERPINA5, SFSWAP, SH3BP4, SH3RF2, SIX2, SLC1A3, SLC25A12, SLC25A18, SLC30A2, SLC37A1, SLC39A4, SLC6A1, SLIT3, SNAI3, SOCS2, SORCS2, SPATS2L, SPECC1, SPESP1, SRI, SSTR1, ST3GAL6, ST8SIA1, STAC2, STOX1, SUSD4, SYNE2, TBC1D1, TBCEL, TCF21, TECTA, TENM3, THBS2, TK2, TMED1, TMEM100, TMEM178B, TMEM200B, TMEM208, TMEM219, TMEM62, TMOD1, TNK1, TNNT3, TPD52, TPRG1, TRIM36, TRIM4, TSPAN5, TTC39C, TUB, TUBA1C, TUBB, TUBD1, UAP1L1, UBASH3B, UNC45B, UQCC1, UQCRFS1, UROS, VAX2, VIM, WDR1, WNT9A, ZBTB22, ZDHHC14, ZFAT, ZFHX3, ZHX3, ZMYM2, ZNF22, ZNF273, ZNF280D, ZNF704, ZNF793, ZNF835, ZNRF1

Column: 13148_2021_1188_MOESM15_ESM.xlsx-Sheet1-collection; 13148_2021_1188_MOESM15_ESM.xlsx-Sheet1-antibody
Caption: the binding sites of 41 TFs (p value < 0.005, Fig. 3d, Additional file **15**)  Additional file 15. List of transcription factors (TFs) included in analysis for enrichment of transcription factor binding sites (TFBSs) among differentially methylated positions (DMPs). The current UniBind database tests a total of 268 unique TFs from 518 different cell types
Genes (267): AR, ARNT, ASCL1, ATF2, ATF3, ATF4, ATF7, BACH1, BACH2, BATF, BATF3, BCL6, BCL6B, BHLHE22, BHLHE40, BMAL1, CDX2, CEBPA, CEBPB, CEBPD, CEBPG, CLOCK, CREB1, CREM, CTCF, CTCFL, CUX1, DUX4, E2F1, E2F4, E2F6, E2F7, E2F8, EBF1, EBF3, EGR1, EGR2, EGR3, EHF, ELF1, ELF3, ELF4, ELF5, ELK1, ELK4, EOMES, ERF, ERG, ESR1, ESR2, ESRRA, ETS1, ETV1, ETV4, ETV5, ETV6, FLI1, FOS, FOSL1, FOSL2, FOXA1, FOXA2, FOXA3, FOXJ2, FOXK1, FOXK2, FOXO1, FOXP1, GABPA, GATA1, GATA2, GATA3, GATA4, GATA6, GFI1, GFI1B, GLIS1, GLIS2, GLIS3, GRHL2, HAND2, HIC1, HIF1A, HINFP, HLF, HMBOX1, HNF1A, HNF1B, HNF4A, HNF4G, HOXA9, HOXB13, HSF1, HSF2, IRF1, IRF2, IRF3, IRF4, ISL1, JUN, JUNB, JUND, KLF1, KLF11, KLF12, KLF15, KLF16, KLF4, KLF5, KLF9, LEF1, LHX2, LHX9, MAF, MAFB, MAFF, MAFK, MAX, MECOM, MEF2A, MEF2B, MEF2C, MEF2D, MEIS1, MEIS2, MGA, MITF, MLX, MNT, MXI1, MYB, MYBL2, MYC, MYCN, MYF5, MYOD1, MYOG, NEUROD1, NEUROG2, NFE2, NFE2L2, NFIA, NFIB, NFIC, NFIL3, NFKB1, NFKB2, NFYA, NFYB, NFYC, NKX2-5, NKX3-1, NR1H2, NR1H3, NR1H4, NR2C1, NR2C2, NR2F1, NR2F2, NR2F6, NR3C1, NR4A1, NR5A1, NR5A2, NRF1, ONECUT1, ONECUT2, OSR2, OTX2, PAX5, PAX6, PBX1, PBX2, PBX3, PDX1, PHOX2B, PKNOX1, PLAG1, POU2F1, POU2F2, POU5F1, PPARG, PRDM1, PRDM4, RARA, RARG, RBPJ, REL, RELA, RELB, REST, RFX1, RFX2, RFX3, RFX5, RUNX1, RUNX2, RUNX3, RXRA, RXRB, SCRT1, SCRT2, SIX1, SIX2, SMAD2, SMAD3, SMAD4, SNAI2, SOX10, SOX13, SOX17, SOX2, SOX4, SOX6, SOX9, SP1, SP2, SP3, SP4, SPDEF, SPI1, SPIB, SREBF1, SRF, STAT1, STAT2, STAT3, STAT4, STAT5A, STAT5B, STAT6, TAL1, TBX21, TBX5, TBXT, TCF12, TCF3, TCF4, TCF7, TCF7L1, TCF7L2, TEAD1, TEAD3, TEAD4, TFAP2A, TFAP2C, TFAP4, TFDP1, TFE3, TFEB, THAP11, THRB, TP53, TP63, TP73, TWIST1, USF1, USF2, VDR, WT1, XBP1, YY1, YY2, ZFX, ZNF143, ZNF263, ZNF740
